Gene lists read by software from the paper's tables and supplementary files (Rummagene). Names were converted to human gene symbols, whatever the organism studied; row order is not kept.

Genes (5): KLF15, BMAL1, STAT3, KLF4, XBP1
Column: avd-12-2-ra.18-00076.nxml--Transcription_factor
Caption: associated with AAA formation, which can lead to a new therapeutic approach for AAA (**Table 1**)  Table 1 Target transcription factor for treating AAA in experimental studiesNFκBEtsKLF familyKLF4KLF15STAT3HIF-1αXBP1BMAL1

Paper: PMC6600097
